Paper: PMC12098391 (part 2 of 2)
Gene lists read by software from the paper's tables and supplementary files (Rummagene). Names were converted to human gene symbols, whatever the organism studied; row order is not kept.

Column: Data_Sheet_3.xlsx-Supplementary_file_3-gene
Genes (1400): STIP1, MMP1, HBA1, FAT1, PAPPA, RFC3, SAP30, BGN, FOSL2, IL17RA, ASPN, S100A8, DDX18, PFN1, BIRC5, PHF20L1, SEC61B, CRIP2, S100A4, RPL3, TOMM40, GNAS, LBR, PRELID1, COL9A3, MGME1, IDH2, ITGA5, CCL20, COL3A1, PHACTR1, NCAPD3, YIF1A, HJURP, CNMD, TSLP, GRN, CENPC, PAFAH1B1, CFLAR, PPP2R5C, HSPE1, TRIB3, ZFP36, LIG1, CDKN1A, NFE2L2, SPSB3, UBB, GPCPD1, NCAPG2, IL6ST, IFITM2, CDCA4, FERMT3, SERPINA1, EMP2, CLTC, CD109, HLTF, IL1B, CD93, MPLKIP, LGALS1, POLR2L, ZFAND2B, RAB8B, CFH, PLAC9, HILPDA, KDM7A, PABPC1, PRDX1, CD83, EVA1B, NFKBIA, PERP, HMOX1, E2F3, RSRP1, UPP1, PIP4K2A, CD99, SLC12A6, AKR1C2, RPS28, PFDN2, RPS27L, SLBP, BARX1, NR4A1, ANGPTL4, MSMO1, OMD, PGP, CEBPB, CLK1, UBE2T, TRPV4, RND3, BCL2L1, EIF1B, JUN, DNAJA4, CYB5R3, APP, VAMP8, ABRACL, ITGB5, NUFIP2, E2F7, PSD3, CELF1, GADD45B, ATP6V0B, SRGN, LIF, ARL4A, CREBRF, RPS27, SNORC, GNG11, GUK1, CLCF1, LAYN, RPS9, NDUFAF4, SAMSN1, CUTA, MMP3, SERPINB2, LAMB3, NPM1, RETREG1, RPL5, TSPO, MPHOSPH9, NME3, TRPS1, FTH1, POU2F2, CHRDL2, CCDC88A, DTYMK, PPDPF, SERPINE2, EIF3H, ARL1, MT-CYB, CXCL2, TYROBP, SNX3, VCF1, PLA2G2A, MELTF, RB1, TNC, MARCKS, BIRC3, RAPGEF1, MYOC, EIF5, FCER1G, MMP2, COX8A, MLF1, TNFRSF11B, SH3BGRL, GEM, KCTD12, CSF1, SHCBP1, SOX6, HNRNPA2B1, ATF7IP, CRTAC1, KIF23, ISG20, BAZ2B, FKBP5, TSC22D1, IFI27, RRS1, SMCHD1, CCL2, PCNX1, TFRC, MKRN1, IFRD1, MSMP, CHAD, PSME1, SPC25, ITGB8, ANKRD37, UBE2D1, HSPA1B, PRSS23, COL6A1, CBX3, MIMS2, KLF6, DTL, RBM38, SVIP, CST3, H2AZ1, C12orf75, ACSL3, RPL14, MANBA, COXFA4L2, MSI2, CD63, COL2A1, TNFAIP2, CXCL14, AURKA, NUF2, SLC39A14, TLR4, STT3B, PBRM1, PLP2, MYL6, YBX3, RHOBTB3, CYCS, NDUFB8, ATP5F1E, BRCA2, KIF14, DCAF12, CALM2, STX3, NRN1, CENPE, MT-ND1, BMP2K, ENO1, CSTB, ATP5MC3, KNL1, MKI67, PHF19, FN1, ARAP1, VIM, C19orf53, EPB41L2, HMGA1, INTS6, S100A9, COL9A2, CCL4, LRP1, SRSF3, KMT2C, SLC7A11, TGM2, NAA38, ESCO2, HPCAL1, TSPAN2, PAK1IP1, CYB5R4, COL11A1, PPIF, ITGB1, RBM25, KDM5A, CD81, SBDS, RRAD, TET2, CKS1B, PDE4DIP, ANP32E, GNG2, COA4, HP1BP3, CITED4, TACC3, CDKN1C, CBL, RPL32, SET, SMIM14, LAPTM5, ARHGAP11A, IL32, TNRC6B, SLU7, TPP1, DNAJB4, RAB31, EEF1B2, SLC16A10, GRAMD1A, ZFP36L1, CDCA8, AP2S1, SOCS2, PKM, HELLS, CHST3, SEL1L, PPP1R15A, HBB, RPLP1, N4BP2L2, CNBP, TMEM123, CD14, MMP13, NR4A2, HIGD2A, NOP53, MT-ND5, SLC25A39, KIF2C, PFDN5, HMMR, SQLE, ABHD2, ACSL1, SELENOW, TGFB1, CYTL1, PRDX4, SH3KBP1, MT-ND4L, ARF6, PTPRJ, SPON2, PA2G4, PNISR, HSD17B12, BAX, HBP1, SPPL2A, SAP18, AKIRIN2, IGFBP1, THBD, CDON, FST, NIFK, MXRA8, EXT2, HSPB1, HLA-E, PLOD2, EPC1, SNRNP200, PIK3CB, PHLDA1, CPEB4, MSN, BRI3, VKORC1, UQCC5, TFPI2, POSTN, TANK, CD53, CYP1B1, ICAM1, RIOK3, YTHDC1, TMEM167A, ZNF367, RPL34, RPS8, RPL23A, ARL6IP1, CKLF, NQO1, HBM, MT-CO1, IRAK3, LUC7L3, GHITM, RPL11, STMN1, MCL1, NUPR1, TUBB2A, BDH2, NEBL, COL5A2, BST2, LDHA, GYPC, RPL4, RPS21, MRC2, TIMM10, DIP2A, ACAN, HLA-B, PKMYT1, ASF1A, CCNB1IP1, RAD23A, TPT1, DEK, NRP1, PTGES, ZFP36L2, HMGCR, RPL10, WNK1, DDIT3, PRRX1, HBA2, CEBPD, HLA-DRA, SNCA, SNAPC1, EREG, CCDC117, NOVA1, INSIG1, POLR1F, TPM1, MFGE8, SLC22A1, PAPSS2, MLEC, SLC6A6, CAPG, RAB32, BAZ1A, PLEKHO1, CACYBP, RFLNB, B3GNT7, SLC3A2, FAM162A, NACA, ERP44, KHDRBS1, RPL18, FMOD, S100A3, UBALD2, ATF7IP2, ANPEP, DUT, SLC25A37, BEX4, LGALS3, SUN2, ABL2, FLNA, HERPUD1, MYO10, FAM43A, GTF2B, CDKN1B, GABARAPL1, ANLN, RPL41, RPS27A, TUBA1A, GLRX5, RCN1, ZC3H4, FURIN, SOD1, PILRA, ATP1A1, ABCA1, COL6A3, BASP1, HSPG2, DNAJC3, NRP2, DSC2, TOP2A, APLP2, PSMA7, HSP90AB1, SRSF5, ACSL4, SNRPE, NCAPG, TPX2, EP300, MIA, LUM, DNM2, LRIF1, ARPC2, TPM3, MT-ND4, RABAC1, MT1X, EGLN3, CD74, PRPF38B, MACROH2A1, RPL30, MT-ATP8, NOP58, TROAP, TOMM7, ITIH5, EIF4EBP1, KRT18, CFL1, TBCB, SERBP1, WDR43, PTN, CENPU, HNRNPC, LOXL4, CILP, LMNB1, HLA-A, RPS6, PTX3, PRG4, LYRM4, DLX5, PYCARD, ZMYM5, FGF1, H4C3, JADE1, RASD1, RRM2, CENPN, RPS29, CHI3L2, RASL11A, BLOC1S1, EMILIN1, HES1, CKAP2L, PNP, SLC5A3, C12orf57, CDK5RAP2, MMP14, PPP2R2A, RPS4X, CKAP2, NRIP3, CALD1, NFATC2IP, PCNA, MKNK2, TSC22D2, TNFAIP3, FIBIN, NCF1, RESF1, NDE1, TMPO, RAB11FIP1, SMC2, UGDH, EDF1, ENPP1, MINPP1, CDC20, UBE2S, SYNJ2, SMARCA5, KIF20B, GADD45G, PLIN2, ATP6V1H, SMOC2, CDC6, SMC3, ADAMTS5, NCOA4, HSPA8, MPP1, MARCKSL1, DUSP2, FBXO5, ATAD5, NXF1, HEXIM1, UCP2, NINJ1, MATN3, GADD45A, UAP1, HLA-C, PDGFA, CCDC59, GPRC5C, RAD51AP1, PGK1, PNO1, GPR183, ID3, NARF, UQCRB, COL12A1, GPX3, ARL6IP6, RACGAP1, BAALC, S100A10, TSC22D3, MMP9, CCDC34, RPL38, GLG1, CXCR4, FKBP8, PEG10, DNMT1, DENND4A, C1R, GPBP1, C1QBP, FAM117A, RPS17, FBXO2, KDELR2, SLC9D1, LYZ, RPL13, RGS3, SKAP2, REXO2, SRPX2, IER2, CCNB1, CRLF1, SCARA3, GLTP, IGFBP6, TXN, GOT1, ANTXR2, HMGB2, SDC4, TKT, TRIM33, LYN, RPS12, IER5L, CDKN2D, ATP2A2, MCM7, SSPN, PTGS2, CRIP1, GMNN, HSBP1, WLS, PGD, DAZAP2, RSRC2, TCP1, B2M, NSD2, MT1M, UBL3, HMGN2, TM9SF2, NDRG2, RPL17, MT-ND2, CDCA2, FAM180A, RBBP4, RCN3, BUB3, MBP, HSPA1A, TUBA1C, GPATCH4, PDPN, CD68, SMOX, PTBP3, SQSTM1, TAB2, PDE7A, RPS15, SLC29A1, DDX3Y, NME1, DNAJB6, TACC1, CALR, RPF2, MT-ATP6, FBXO7, KPNA2, CHD1, HYOU1, TRIM24, BCL2A1, CENPM, HECA, DBF4, UBE2C, RHOF, NUCKS1, ITGA4, KLF4, CYTIP, CENPA, LMNA, TYMS, SLC7A2, RPL21, RPL37A, BAG3, COLGALT2, MZT1, STEAP1, EVI2A, TSPAN4, EPB41L3, PCM1, IER3, CPE, PBK, OTUD1, SON, RBM3, RHOC, DDX5, SUZ12, CTSL, LCN2, GSTP1, ADAM17, SCRG1, FOXN3, SNRPG, RNASEH2B, LMAN1, TIMP4, CCDC80, CDKN3, UGP2, RPL13A, ENPP4, H2AX, GABARAPL2, GNA12, TMEM106C, CRY1, ARID4B, GTPBP4, MANF, RASSF8, RPL39L, OSTC, RPL24, FAM111A, IL13RA1, SLC16A3, ALAS2, ARL4D, CFD, CHORDC1, SAC3D1, CTNNB1, KDELR1, RPN1, BACH1, TNFAIP8, CNPY3, EGR1, PTGES3, SRSF7, RER1, PDCD4, MYL12A, HBD, CLEC3A, INHBA, HIF1A, SERPINH1, CCNL1, H2AC11, ANKRD9, COL15A1, FGF2, FANCI, PSIP1, SF3B1, HMBS, HSPA6, DMXL2, GAS6, CKS2, CD44, DEPDC1, NCBP3, PTMA, CYP51A1, MS4A7, MEF2C, IL7R, GK, DUSP1, SEC61G, CD9, CXCL1, SFPQ, ALCAM, PNRC1, IGF2R, RPS25, RBM39, BMP6, LACC1, TCEAL2, H1-10, ATP6V0E1, NDC80, PRNP, BLTP1, HSPH1, KLF2, GTF3C6, ATP13A3, JOSD1, CYRIB, VDAC1, CENPF, DCK, PRRC2C, AOC2, ULBP2, CA2, NFE2L1, H1-5, WDR76, MT-CO2, FAR1, SH2B3, ECT2, SEC61A1, PTTG1, GOLM1, STK38L, COCH, YEATS4, CYBA, VASN, CYTH1, DHFR, H2AZ2, DCN, ZNF593, RHEB, HSP90B1, PCF11, STK17B, CCN2, P4HB, ARC, TUT7, KCNMA1, FXR1, HMGB1, NUDT1, TENT5A, LRRFIP1, DOCK8, CAT, SSR4, ARPC5, ATF3, TMEM158, FYN, RPS3A, GOLIM4, DEFB1, CTSS, NPC2, CRYAB, UGGT2, FSTL1, IL2RG, TSPYL2, ARL4C, JUNB, JPT1, GGH, DNAJB1, MT2A, LRP12, MT1E, PPP1R10, CTHRC1, TAC1, IFITM3, CTSK, CFAP20, PPIB, PMAIP1, PGAM1, SYNE2, UBE2D3, PTPRM, TIPARP, SIVA1, BNIP3, CLU, FCGRT, FEN1, PITHD1, MYLIP, ECRG4, FXYD1, ATP1B1, SPCS3, CCN6, TRA2B, CXCL3, CD47, ZNRF2, CIRBP, CILP2, MTSS1, H2AJ, MAFF, ELOC, CHAC1, TF, BCAS2, CBR3, DUSP4, LOX, RPL35A, EIF3E, BMP2, SRSF2, YPEL3, LPXN, KIF22, FTL, MT1G, REX1BD, TMSB10, LRR1, RAP2B, GAPDH, CHI3L1, PNN, DLGAP5, PDIA3, G0S2, SERPINA5, FAM3C, C1orf56, SNRPD1, IRF2BP2, MYDGF, HNRNPH3, PEA15, GJA1, NUP62, UBE2B, CHMP1B, IVNS1ABP, MRPL18, RBBP7, ABI3BP, EMILIN2, ARID5B, COMMD6, UBAC1, TOP1, BNIP3L, CD46, SRM, JARID2, TRIM25, ATP6V1A, PLCG2, IDI1, HSP90AA1, RPS4Y1, BTG3, TNFRSF1B, IGFBP7, TWF2, DNAJA1, WEE1, SOAT1, SLC75A1, SMG1, FOSB, CHCHD10, WTAP, TXNRD1, GLIPR1, YWHAZ, COL5A1, CENPW, GCLM, MGP, BHLHE41, IFITM1, NNMT, RBL1, BID, PNPLA8, GADD45GIP1, NOS2, TMSB4X, RAP1B, FEM1B, OSBPL8, NHP2, HMGB3, DNAJC9, SLC20A1, AHR, TM9SF3, HLA-DRB1, NUP50, ABTB1, EIF1, AMTN, RABL6, THBS1, MOB1B, MRTO4, BCAT1, ACTR2, ADM, TIMP3, RRM1, KLF10, FAU, TNFAIP6, SH3BGRL3, EIF4A1, COMP, CDK1, BARD1, DCXR, WSB1, IER5, CANX, S100A6, HLA-DPA1, MXI1, HSPA5, PDLIM4, AKR1C1, RNF213, VEGFB, CSPG4, KIF9, HSPA2, PHKB, CTBS, PDIA4, COPZ2, PLEK, FOS, SERTAD1, SOCS3, H2AC25, ZEB2, FAP, FGFBP2, WWP2, CTSZ, OS9, TMED10, CLIC3, ZFYVE16, ACKR3, CALM1, MAP1B, SESN2, PTGR1, QSOX1, ANGPTL2, CMTM6, S100A1, CDT1, CREG1, TFAM, REEP5, PDIA6, COX7A1, ATAD2, CDC50A, MRPL32, VPS13C, SPP1, MGST1, TCIRG1, JMJD6, RHOD, SRSF11, FKBP2, RPL7, EZH2, PCOLCE2, NDUFA1, HSPB8, RPL19, MT1H, MGLL, SERPING1, TAF7, USP1, SERPINI1, P3H2, MT-ND6, CXCL5, RPL39, TRAM1, S100A2, SEMA3A, NOP10, SDC2, SNAI1, TUBB4B, CORO1A, H1-3, YPEL5, RTF1, PRC1, CDK14, FOXM1, H1-2, CRISPLD1, MT-CO3, UBC, PPP1R3C, HCST, BTG1, IBSP, ITM2C, CCNB2, RPL6, S100A16, CLSPN, GNA13, PTPRC, DDX17, CCNA2, FAM107B, RPL12, RPS23, SKA2, TOPBP1, COPE, SAMD9, RGCC, TRA2A, IGFBP5, CLMP, ASAH1, ARRB2, MAN1A1, CCT5, CD55, TRAK2, S100B, SOX4, PCLAF, NOP16, BEX2, TMED9, FOSL1, COX4I1, MAD2L1, ARHGDIB, NT5E, H3-3A, RPL26, NBL1, CIP2A, HMGN3, TMEM255B, NMB, CREBBP, GSTO1, GMFG, SPINT2, GRPEL1, AKAP12, TK1, ITPR3, CKB, SRPRA, AURKB, CENPK, SPI1, TM4SF1, SLC44A1, C11orf96, TUBA1B, SSR2, LY6E, SERPINE1, C6orf62, CXCL8, EMP1, SERPINB9, MAFB, DNER, CDO1, MDM2, B4GALT1, MBOAT7, CHD2, SLC43A2, AHSA1, PDCD5, HLA-DQA1, EDIL3, COL1A2, CDC42SE2, MIF, HSPA9, TMX4, EPB41, BUB1B, ETV6, KLF13, CDCA3, H1-4, CCL3, JMJD1C, CPOX, FABP3, RNF38, PKN1, ZRANB2, RBP4, HSPD1, GTSE1, RPS15A, RHOB, SCD, HAPLN1, ZFAND2A, BRCA1, KIF11, APOD, NAMPT, PIK3R3, COL11A2, CDA, WIPF1, PLAAT3, FOXP1, TXNIP, RAN, MAP1LC3B, COX17, RAD21, ATP5IF1, CEP55, RRBP1, PPP3CA, GALNT2, CCT4, OST4, BRIX1, EZR, AKR1B1, RSL24D1, CRELD2, SLC38A2, KRT10, EMP3, NIBAN2, FRZB, UROD, RPS14, SCML1, PMEPA1, CDKN2C, PLAUR, ASPM, CCT2, RPS11, DAB2, DIAPH3, SGO2, CKAP4, TFDP1, RPS13, SDF2L1, GNPDA1, CAV1, IL11, THAP2, ITM2B, ITM2A, MIS18BP1, KYNU, OSER1, COL6A2, DNAJB9, EIF3I, PNRC2, IFI27L2, VIT, PSMC3IP, BLVRB, SPARC, CREB1, DYNC1H1, SMC4, NHERF2, LSP1, ANXA1, EIF4A2, GPSM3, CTH, TMEM59, RPL9, NUSAP1, HBEGF, BRD1, SKIL, NUCLEOLIN, ADIRF, S100A13, RSL1D1, VEGFA, VCAM1, MGST3, PRELP, TUBB, RPL22, HCLS1, PTPRA, SWI5, ODC1, PNKD, DDX21, PHIP, GSN, CCL3L1, CAMLG, COL10A1, NSMAF, TYMP, ANXA5, TALDO1, KRT8, CALM3, RPL10A, GLRX, BEX3, MXD3, SOD3, JUND, MAZ, LCOR, RPL37, PMF1, ERO1B, SPTBN1, RRM2B, FNBP1, TPM4, ERRFI1, SLC39A7, ATP2B1, UHRF2, CCPG1, MRPL36, PHLDA2, RPS16, USP9X, OGN, DDX24, RGS2, LCP1, RB1CC1, EID1, OGA, IGFBP3, VCAN, MT-ND3, FDPS, CEMIP, ZWINT, PCSK1N, CITED2

Column: Data_Sheet_4.docx-2-Table_S3_Primer_sequences_of_qRT-PCR
Genes (6): ADAMTS5, PLA2G4A, MMP3, IL1B, MAPK1, MMP13

Column: Data_Sheet_4.docx-3-Table_S4_Differential_expression_of_105_DEMGs_in_bulk_RNA-seq_data_from_OA_cartilage
Genes (105): PIGA, LDHD, CHST2, ARSB, ACP5, QPRT, GALNT14, DOLK, GPX8, DGKI, CYP8B1, ASNS, SQOR, CKMT2, HK2, HSD3B7, PRXL2B, HSD11B2, GALNT1, HK3, FBP1, DCXR, ALPL, CTH, LDHC, CYP4F3, GPX3, AKR1C2, PCK1, PDE3A, RRM2, ACSM5, GALNT5, PLD1, HEPH, GPT2, PLCB2, ANPEP, SGMS2, ST6GALNAC5, ENPP6, ACOX2, VNN2, CBS, DHRS3, GALNT7, AGPS, HPGDS, MOCOS, CYP1A1, ADSS1, TPO, HYAL2, PNPLA7, ADCY7, ABO, GALNT16, PRDM16, OSTC, ST6GAL2, ALDH1L1, CHST13, CHDH, FUT3, PTGES, CA12, PFKFB4, AOC2, TDO2, ALDOA, GUCY1B1, P4HA3, MINPP1, HPSE, NT5E, PLPP4, TYMP, MARS2, PIK3CG, AOC3, ALOX5, LIPA, INMT, DHDH, MOGAT1, GCNT2, PLA2G5, PANK1, PFKFB3, ENTPD8, SDSL, CA1, KYNU, ENPP2, CYP2W1, CD38, B3GNT2, MFNG, NAT1, EXTL2, ACADL, NAT2, HS3ST3A1, TBXAS1, GPX7

Column: Data_Sheet_4.docx-4-Table_S5_Differential_expression_of_25_OA-related_metabolic_genes_in_bulk_RNA-seq_data_from_OA_cartilage
Genes (25): GUCY1B1, PDE3A, QPRT, PLCB2, GALNT14, FBP1, TBXAS1, HEPH, ALPL, ANPEP, GPX7, HPSE, HK3, PLA2G5, ALOX5, HPGDS, LIPA, PLPP4, HS3ST3A1, CA12, ACP5, PIK3CG, ST6GAL2, KYNU, MFNG

Column: Data_Sheet_4.docx-5-Unnamed_0
Genes (78): COL2A1, SNORC, MMP3, UBE2C, CDK1, NACA, COXFA4L2, HBA1, RPS28, LCP1, RPS13, DNAJB1, FTH1, MT-ATP6, CLCF1, RPS15, CENPU, HSPB1, ITM2B, TOP2A, RPS27, BIRC5, PLOD2, MGP, INHBA, S100A1, CENPF, HBB, STMN1, HSPA6, HSPA1A, ALAS2, HBM, RGS3, P3H2, S100A6, HSPA1B, RPS12, SQSTM1, HBA2, SPC25, SERPINE2, CLU, RPL37, ARHGAP21, RPLP1, BAG3, NUSAP1, FGFBP2, SNCA, FOSL1, PBK, DCN, PMEPA1, LRIF1, FOSB, SAMSN1, CHAD, NOP16, PTPRC, ASPM, TPX2, MT2A, COL9A3, SOD3, RPL39, TNFRSF11B, RPS3A, PDLIM4, COMP, COL6A3, ASNS, RPL34, DNAJB4, RPL24, COL6A1, FTL, SLC25A37
